Source: Rummagene, which extracts columns of genes from supplementary tables. Genes are given as human symbols even where the study used another organism, and not in the table's order.

Genes (7): AGA, TSHZ1, FBN2, MPG, DDX21, GLS, GUCY2C
Column: ncomms7154-s1.pdf-11-codon_1
Caption: Supplementary InformationSupplementary Figures 1-12, Supplementary Tables 1-3, Supplementary Notes 1-3 and Supplementary References

Genes (6): GAA, GCG, MPG, DOCK11, TSHZ1, GLS
Column: ncomms7154-s1.pdf-12-AAU
Caption: Supplementary InformationSupplementary Figures 1-12, Supplementary Tables 1-3, Supplementary Notes 1-3 and Supplementary References

Paper: PMC4317496
